Paper: PMC8169871
Source: Rummagene, which extracts columns of genes from supplementary tables. Genes are given as human symbols even where the study used another organism, and not in the table's order.

Column: 41514_2021_64_MOESM3_ESM.xlsx-Sheet1-Unnamed_2
Caption: results were not pooled; these are included in cohort-specific secondary analyses in Supplementary Table **1**  Supplementary Data 1
Genes (15): CH25H, CYP11A1, CYP27A1, CYP46A1, CYP51A1, CYP7A1, CYP8B1, DHCR24, DHCR7, FDFT1, HMGCR, LSS, SOAT1, SQLE, TM7SF2

Column: 41514_2021_64_MOESM3_ESM.xlsx-Sheet1-Unnamed_5
Caption: results were not pooled; these are included in cohort-specific secondary analyses in Supplementary Table **1**  Supplementary Data 1
Genes (31): ACAT1, ACAT2, CH25H, CYP11A1, CYP27A1, CYP39A1, CYP46A1, CYP51A1, CYP7A1, CYP7B1, CYP8B1, DHCR24, DHCR7, EBP, FDFT1, FDPS, HMGCR, HMGCS1, HSD17B4, HSD17B7, HSD3B7, LSS, MSMO1, MVD, MVK, NSDHL, PMVK, SC5D, SOAT1, SQLE, TM7SF2

Column: 41514_2021_Article_64.nxml--Unnamed_0
Caption: In Table **3**  iMAT-based metabolic network modeling of cholesterol synthesis and catabolism in ADGeneDe novo cholesterol biosynthesis (pre-squalene mevalonate pathway)ACAT2HMGCS1HMGCRDe novo cholesterol biosynthesis (post-squalene mevalonate pathway including Bloch and Kandutch-Russell)SC5DDHCR7SC4MOL, SC5DSC4MOLDHCR24Cholesterol catabolism (enzymatic)HSD3B7
Genes (8): ACAT2, DHCR24, DHCR7, HMGCR, HMGCS1, HSD3B7, MSMO1, SC5D
